Paper: PMC4682227
Gene lists read by software from the paper's tables and supplementary files (Rummagene). Names were converted to human gene symbols, whatever the organism studied; row order is not kept.

Column: 12885_2015_2000_MOESM3_ESM.docx-0-In_vitro
Genes (10): VEGFA, FLT1, FGFR2, FGF2, FGFR1, FGFR4, HPRT1, FGFR3, FGF1, KDR
